Paper: PMC11438863
Source: Rummagene, which extracts columns of genes from supplementary tables. Genes are given as human symbols even where the study used another organism, and not in the table's order.

Column: 41467_2024_51995_MOESM1_ESM.pdf-1-Gene_Symbol
Genes (6): CA9, EGLN3, FRY, LOX, NDRG1, PPFIA4

Column: 41467_2024_51995_MOESM1_ESM.pdf-2-RORA
Genes (32): ADAM28, AMT, ARPC4-TTLL3, CAMK2B, CCDC68, CP, DNAH1, DNAH11, DNAH7, FAM13A, FAM227A, FN1, GRTP1, GSDMB, HS3ST3A1, IL1RAP, JAK3, KCND1, KDM7A, LRP1, MMP10, MTUS1, MUC1, NYAP2, PKHD1, PLA2R1, PLSCR4, PTGS1, PTGS2, RAPGEF4, SMIM31, TBX6

Column: 41467_2024_51995_MOESM1_ESM.pdf-3-RNASE4
Genes (5): SEC31B, TMEM45A, TNFSF10, TNXB, WNT2B

Column: 41467_2024_51995_MOESM1_ESM.pdf-4-Gene
Genes (10): CA9, FN1, HS3ST3A1, KDM7A, MTUS1, MUC1, PLSCR4, PTGS1, RAPGEF4, RORA

Column: 41467_2024_51995_MOESM1_ESM.pdf-9-Gene
Genes (21): CA9, CAT, CP, FN1, GPX1, GSTP1, HS3ST3A1, IL1RAP, KCND1, LRP1, MTUS1, MUC1, PLSCR4, PTGDR, PTGS1, PTGS2, RAPGEF4, RORA, SOD1, SOD2, SOD3
